Source: Rummagene, which extracts columns of genes from supplementary tables. Genes are given as human symbols even where the study used another organism, and not in the table's order.

Genes (37): VARS2, BUB1B, PRSS16, CCHCR1, CYP2D6, DDAH2, RERE, ZSCAN31, ZSCAN23, HLA-F, MRM2, BTN3A2, ITIH4, NAGA, IRF3, C4A, HLA-DMA, PRR12, SMDT1, MICB, RNF5, GNL3, PAK6, AS3MT, LY6G5C, POU5F1, KMT5A, BAG6, INO80E, HLA-DQB1, HLA-C, WBP2NL, GLYCTK, SETD6, FLOT1, THOC7, CYP21A2
Column: 41380_2020_675_MOESM2_ESM.xlsx-sheet1-Unnamed_2
Caption: underlie cognitive deficits associated with SCZ, including impairments in working memory and cognitive flexibility [**2**]  Supplementary Table S2

Genes (58): GNL3, BUB1B, LY6G5C, SLC17A4, IRF3, RERE, ARL14EP, CCHCR1, PRR12, NAGA, HLA-DPA1, ARTN, VARS2, HLA-DRB1, CYP2D6, SNX19, ME1, BORCS7, HLA-DMA, ZSCAN23, SMDT1, HFE, CENPM, MICB, KMT5A, RNF5, CYP21A2, THOC7, PRSS16, TYW5, BTN3A2, COL11A2, INO80E, HLA-DQB1, PAK6, MICA, BAG6, AS3MT, WBP2NL, DDAH2, HLA-DQA2, C4A, HLA-DQB2, POU5F1, SETD6, BRD2, FLOT1, ZNF391, HLA-F, HLA-C, ITIH4, ZSCAN31, NAT8, MRM2, HLA-DRB5, GLYCTK, SNORC, YPEL3
Column: 41380_2020_675_MOESM3_ESM.xlsx-sheet2-Unnamed_2
Caption: the genetic interactions between expression features and genomic variations, we analyzed RNA-seq data of 1**3**  Supplementary Table S3

Genes (102): GOLGA6L10, COA8, IRF3, BTN3A1, ZSCAN31, DDX39B, HLA-DOB, HLA-G, FLOT1, INO80E, HLA-A, ELAPOR2, CROT, SRI, BTN3A2, CCDC175, SLC17A3, PRRC2A, ELOVL7, PSMA4, C4B, LY6G6F, MPHOSPH9, ABCB1, GNL3, PRR12, PACSIN3, VARS2, HLA-DQA2, AP3B2, PTK2B, FES, CYP2D7, SETD6, HLA-DQB1, HFE, SNORC, ALMS1, ZSCAN9, NT5C2, TCF4, MAU2, DGKZ, AGPAT1, RNF5, C4A, ZNF391, ARL6IP4, GOLGA6L4, TSBP1, SLC17A4, HLA-DRA, TARS2, ATP5MK, HLA-DRB5, HLA-DQB2, HLA-DMA, FGFR1, VWA7, HLA-DQA1, ITIH4, LRRN3, MSH5, SNX19, C2, BRD2, STEAP4, HLA-C, GPSM3, SFXN2, ALDH5A1, MICA, SLC17A2, RAB27B, ZFYVE21, ZFP57, SMDT1, HLA-B, CCHCR1, COL11A2, AS3MT, BAG6, SLC9B2, BTNL2, MPIG6B, BTN2A2, CYP2D6, HLA-F, NT5DC2, GRM3, MICB, MRM2, DCTN1, SLC17A1, LST1, GLYCTK, DMTF1, ME1, CYP21A2, HLA-DRB1, HLA-DPB1, KMT5A
Column: 41380_2020_675_MOESM5_ESM.xlsx-sheet1-Unnamed_3
Caption: underlie cognitive deficits associated with SCZ, including impairments in working memory and cognitive flexibility [2**5**]  Supplementary Table S5

Genes (63): PRR12, SLC17A3, C4A, HFE, MAU2, HLA-B, GLYCTK, HLA-A, BTN3A1, DMTF1, HLA-DQA1, FGFR1, SNORC, PSMA4, LST1, HLA-DRB5, FLOT1, PRRC2A, ZSCAN9, HLA-DRB1, AS3MT, SMDT1, GRM3, TARS2, RNF5, BAG6, C2, HLA-C, ZFYVE21, ZNF391, ITIH4, CYP21A2, ZSCAN31, ZFP57, NT5C2, IRF3, SRI, VARS2, CYP2D7, AP3B2, GOLGA6L10, BTN3A2, COA8, ARL6IP4, PTK2B, BTN2A2, SETD6, CCHCR1, SLC9B2, INO80E, HLA-DRA, HLA-DMA, KMT5A, C4B, HLA-DQB1, HLA-DQB2, MICB, CYP2D6, ELAPOR2, GNL3, ELOVL7, DGKZ, CROT
Column: 41380_2020_675_MOESM4_ESM.xlsx-sheet1-Unnamed_2
Caption: expression features and genomic variations, we analyzed RNA-seq data of 13 brain regions from 1**4**  Supplementary Table S4

Paper: PMC8440189
